Paper: PMC12584348
Source: Rummagene, which extracts columns of genes from supplementary tables. Genes are given as human symbols even where the study used another organism, and not in the table's order.

Column: 12967_2025_7275_MOESM8_ESM.docx-0-Target
Genes (13): CD4, BCL2, JUN, CCL5, GAPDH, TBK1, BAX, CD274, CD8A, IRF3, CXCL10, STING1, ENPP1

Column: 12967_2025_7275_MOESM9_ESM.xlsx-Table_S4-Table_S7_Predicted_transcription_factors_for_ENPP1_regulation_across_seven_independent_databases
Genes (107): TCF12, SOX2, FOSL1, CBFB, SAP30, TAF3, DUX4, MAFF, RUNX2, EED, FOS, WDR5, REST, TBL1X, SMC3, ERG, CTBP2, POLR2A, TAF1, TFAP2A, RBBP5, MAFK, JUND, E2F1, EP300, GATA3, AR, BMI1, ZNF217, SMC1A, BRD7, EGR1, EOMES, NRIP1, BRD2, PBX1, GATA2, BRD4, MYB, CREB1, SP1, FOXP1, REPIN1, NANOG, CEBPA, HDAC2, MYOD1, KLF4, NFIC, SPI1, LMNB1, TRIM28, BRD3, RUNX1, PHF8, JUN, SUZ12, GATA4, KLF9, GABPA, FLI1, SMAD4, USF1, MAZ, KMT2B, HDAC1, BCOR, TFAP2C, MED1, CDK9, ESR1, RAD21, NR2F2, ELF1, SRF, STAG1, ARID3A, PPARG, SOX17, SETDB1, E2F3, HNF4A, MAX, CTCF, FOXA1, GATA1, DDX5, ZBTB7A, CEBPB, YY1, CDX2, FOXM1, SIN3A, KLF5, KMT2A, TEAD4, ZNF263, MYC, E2F6, GRHL2, KDM4A, FOXA2, TCF7L2, RB1, NCOR1, KDM5B, FOSL2

Column: 12967_2025_7275_MOESM9_ESM.xlsx-Table_S4-Unnamed_1
Genes (90): SSB, SIX5, E2F6, SOX17, RNF2, SOX4, ZIC5, NFYB, AGO1, TLE2, SRSF9, TP53, SMARCA4, STAT5A, TBX3, ELK3, CDX2, JUN, RBM25, NSD2, SIX4, SSRP1, EWSR1, ZHX2, PHB1, USF2, DPF2, HDGF, NFKB1, MYCN, E2F4, NR2F2, SRSF7, UBTF, SALL4, ZNF384, PROX1, RBM34, HSF1, EP300, TP63, FOXA1, HMGA1, KLF4, OVOL2, SOX2, APTX, MXD3, TAF15, STAT6, MITF, TAL1, YBX3, PAX3, PRPF4, FLI1, PCBP1, THAP1, PCBP2, DLX1, RBM15, ILF2, AR, TFAP2C, ZEB2, RBM22, NR2C2, TBL1XR1, PTEN, HTATIP2, CIZ1, FOXM1, HNF1A, FOXP1, XRCC5, SP1, RUNX1, HIC1, NFYA, TWIST1, SUB1, PSIP1, GATA3, MYB, NANOG, MAF1, STAT1, MARK2, ZIC2, HNRNPH1

Column: 12967_2025_7275_MOESM9_ESM.xlsx-Table_S4-Unnamed_2
Genes (190): GCM2, DUX4, SOX4, POU4F3, ZNF93, ZNF610, IKZF1, BHLHE22, KLF14, ETS1, POU3F1, FOXA2, POU5F1B, TFAP2B, ELK4, SP9, EHF, FOXO6, KLF13, ZNF320, FOXA3, GABPA, ETV7, FOXC2, ZNF75D, TFAP2A, KLF17, SP3, LIN54, BACH1, ZNF740, ZNF281, PAX5, FOXL1, FOXD3, FOXD1, FOXF2, ZNF449, NKX2-3, POU5F1, PATZ1, POU2F1, MEF2C, ATF2, SPIC, FOS, ZNF263, FOXB1, ZNF549, POU3F3, ZIC4, JDP2, FOXP2, KLF15, JUND, BHLHA15, SP1, CTCFL, BARX2, FOXK1, ZBTB7B, ZBTB12, JUNB, HNF1A, ZNF257, BNC2, KLF12, FOXI1, PRDM9, FOXC1, ZNF784, FOSL1, ZNF75A, POU1F1, FOXP4, POU3F4, ZNF148, ETV1, ZBTB14, SP4, TCF7, ETV3, HOXC13, DPRX, HOXC12, ZNF460, ZNF574, BATF3, ZNF816, NR2C2, ZBED4, TBX5, MEF2A, REL, EGR3, ZNF184, OSR1, DMRTC2, TFAP2C, GFI1, ZNF213, ZNF547, FOSL2, EGR4, ETV2, MAFK, MAZ, HNF1B, E2F8, ZNF136, ZIM3, CTCF, THAP1, KLF6, ZBTB24, ZNF652, KLF4, KLF9, ELF1, ZNF282, TCF21, POU2F3, POU4F1, ZBED2, FOXP1, HOXD12, ERF, SOX9, RELA, RUNX3, ZNF770, ZIC1, BATF, SP8, ELF3, ZIC5, ZNF768, TBR1, ZBTB26, FOXK2, FOXA1, KLF1, SREBF1, ZNF175, NHLH2, KLF7, SP2, FOXD2, ZKSCAN5, FOXP3, KLF10, KLF3, IRF3, GLIS2, SPIB, PLAG1, TCF7L1, FOXN3, EGR2, ZNF331, SREBF2, RREB1, E2F6, KLF5, HSF2, ZNF24, EGR1, NR1I2, ETS2, ZNF454, LMX1B, HSF4, ZBTB7A, POU3F2, DMRT3, ZNF140, ZNF701, KLF2, TFDP1, FOXO4, KLF16, FOXS1, KLF11, POU2F2, ZNF85, JUN, FOXG1, NFIX, SRY, PLAGL2

Column: 12967_2025_7275_MOESM9_ESM.xlsx-Table_S4-Unnamed_3
Genes (63): ZBTB7A, CTCF, CHD2, EZH2, EP300, SIN3A, CHD7, POLR2A, BHLHE40, HDAC2, STAT3, ZNF143, MAZ, MAX, RNF2, TBP, HMGN3, MAFK, SUZ12, PHF8, MYC, SAP30, KDM4A, YY1, BACH1, USF2, E2F6, BRCA1, SMC3, KDM5A, TAF1, RFX5, CTBP2, CHD1, TRIM28, RCOR1, ARID3A, UBTF, CREB1, ELK1, ELF1, HDAC1, ZKSCAN1, JUN, MYBL2, CEBPB, MXI1, NR2F2, IRF1, CCNT2, KDM5B, TAF7, CEBPD, H2AZ1, JUND, TEAD4, RBBP5, NFIC, ZNF263, TCF12, REST, NELFE, RAD21

Column: 12967_2025_7275_MOESM9_ESM.xlsx-Table_S4-Unnamed_4
Genes (310): BRCA1, RBM25, DPF2, DRAP1, GLI2, PRMT1, HDAC2, JUN, TCF7L1, DCP1A, CTCF, ZNF467, SRC, LARP7, FOXA2, HNRNPK, LDB1, AHR, NONO, TLE3, SMAD3, MIER3, ZBTB48, PLAG1, MBD4, KMT2A, MED12, FEZF1, GRHL2, NFE2, ATF3, SP3, KDM5C, CDK8, ZBTB8A, ZSCAN29, ZNF264, PPARG, GATAD2B, SRF, CBX8, TFAP4, CTCFL, SREBF2, NFIC, CNOT3, MYC, RAD21, SSRP1, IRF4, ATF1, RORC, SP5, SUMO2, FOXA1, SRSF3, ZIC5, REST, SP4, HEXIM1, ELF1, ZBTB17, NFATC3, NRF1, EGR1, WT1, PATZ1, INTS11, PHF5A, CEBPD, PCBP2, DUX4, TP63, KLF5, GATA2, BRD9, SOX2, NELFE, ZBTB10, SRSF1, STAT1, BMI1, RXRB, ZNF574, E2F3, NR2F2, HOMEZ, KDM4A, SUZ12, AFF1, SAP130, MXD3, ZBTB11, L3MBTL4, OLIG2, GABPB1, KAT8, ZNF140, METTL3, SMAD2, TP53, NIPBL, TBX2, RING1, MYCN, SS18, E2F4, HOXA9, HSF1, IRF9, NCAPH2, ZBTB26, SMARCA4, RXRA, SP140, KLF12, PRDM9, KDM6B, HNRNPLL, SIN3A, ZBTB7A, GFI1, BRD2, SALL3, SMC3, NFIA, ME3, SPI1, PGR, U2AF1, NFYA, SMARCB1, GATA6, CCAR2, KLF11, STAG1, RELA, HNF4A, POU2F1, CXXC4, HMGB1, OTX2, TEAD1, SP7, POU5F1, RBBP4, RBFOX2, RUNX1T1, TFAP2C, TRPS1, PHF6, TP53BP1, BMAL1, GATA1, EGR2, IRF2, SP2, TBXT, IKZF1, HEY1, RUNX2, AGO2, CRTC2, GATAD2A, IRF1, CBX2, TEAD4, NFIB, UBTF, GATA4, BRD3, CEBPB, ESR1, NFIL3, ZNF2, ZNF341, TEAD3, ARID2, KLF4, UPF1, H2AZ1, ZFX, CREB1, ELK3, KLF9, ASH2L, CDK9, FGFR1, MAX, CLOCK, GTF2F1, MLXIP, AGO1, ZNF35, FIP1L1, ZNF282, ETS1, REL, MYBL2, MEF2C, ZBTB2, ETV2, ZNF644, E2F6, GCM2, ZNF600, ZBTB14, ZNF629, ATF2, EP300, TOP1, SRSF7, ERG, IKZF5, TRIM24, PTBP1, YAP1, DAXX, CDKN1B, ZNF143, KDM3A, TBP, TCF7L2, IVNS1ABP, XRCC5, USF1, RBM39, MITF, ZNF48, EZH2, HNRNPL, ERCC6, AFF4, ZNF692, CTBP1, BCL6, SUPT5H, TAF1, MEF2B, ZNF639, CHD7, MBL2, KMT2B, ELL2, FOSL2, CEBPG, RNF2, DMC1, MAZ, NR3C1, VEZF1, YY1, ZNF83, TAL1, GABPA, HMGXB4, SP1, MXD4, BCL3, ZBTB20, TARDBP, VDR, GLIS1, GATAD1, ARID4B, MYOD1, KDM2B, FOXP1, RBBP5, ZSCAN5A, PHF8, HDAC3, KLF1, AR, EHMT2, ZNF580, MED26, NELFA, RB1, SMAD4, ZNF449, L3MBTL2, RUNX1, RBPJ, FLI1, SMARCA2, FOXO1, HDAC1, KDM1A, TAF15, CHD1, JUND, ME1, STAT3, ZFP64, TRIM28, BRD4, E2F1, HIF1A, NEUROD1, FOXM1, MYB, SMC1A, NR2F6, SMARCC1, NR2F1, CHD2, PAX2, KDM5B, NANOG

Column: 12967_2025_7275_MOESM9_ESM.xlsx-Table_S4-Unnamed_5
Genes (273): STAG2, RBPJ, MNX1, ARID5B, ASH2L, JUN, RXRB, EZH2, PLAG1, MBD3, DUX4, FOXP4, SMC1A, ZNF225, ZBTB25, TEAD4, ZNF382, ZNF572, STAT3, ZNF263, HES4, SAP130, GLIS2, PRDM10, RELA, PHF20, HNF4A, ZNF483, CDK9, CIC, NFIL3, BCL3, MAZ, LCOR, ZNF189, LBX2, POGZ, ASPSCR1, GATA3, NELFE, LIN54, FOXA1, ESR1, BCOR, CREB1, RUNX1, BRD7, ZNF485, IRF4, BMI1, ZNF691, SUPT5H, ARID2, DAXX, KLF5, DZIP1, SUZ12, NRF1, MGMT, MIER3, ZNF891, SP7, POU2F1, ZNF574, GABPB1, MTOR, HIVEP1, HLF, ZNF501, ETV6, EEA1, ZNF280B, TRIM25, CDKN1B, SMAD3, EGR1, ZMAT3, BAHCC1, ZNF709, RFXAP, ZNF230, E2F1, HDAC2, PROSER1, SMARCC1, ZNF600, TAF1, TBP, STAT1, OGT, ZSCAN9, DRAP1, MEAF6, NR3C1, NRL, YY1, ZNF614, RXRA, REST, ZNF619, CEBPB, NELFB, TOX4, ZNF335, MCM2, HOXA3, RNF2, CDYL2, AKAP8, RUVBL2, MYCN, CNOT3, ZFP2, ZNF607, DMAP1, ERG, FOXO1, ZNF737, STAG1, ZNF221, ZNF333, ZNF550, CEBPD, RORC, MEF2B, GLIS1, ZGPAT, BCL6, BRD2, RBBP7, SMAD4, KDM4A, KLF9, ZNF598, HDAC1, KDM1A, HNRNPLL, THAP8, HOXB13, ZNF317, RBL1, IKZF4, WDR5, SP5, ZSCAN29, ZNF446, CTCF, KAT6B, FOXA2, CTBP2, LMNA, KLF1, BCORL1, ZNF329, TCF25, SP3, ZNF430, ARID4A, ZBTB26, ZNF692, SPEN, GRHL3, NFIC, CEBPA, KLF4, ZNF609, SS18, KDM5B, ZNF605, PGR, NELFA, NELFCD, ZNF142, MITF, ZNF296, ZNF883, QSER1, ATF1, ASCL1, ZBTB10, ZFP91, ZXDC, ZNF773, ZNF552, KDM2A, MYC, KMT2B, HMGXB4, MED1, ZNF629, ZNF703, TP53BP1, CRTC2, FOSL2, ZFHX2, PITX1, SMC3, NAIF1, EED, ZNF71, POLR2C, ZNF776, E2F6, ZNF710, HNRNPC, KMT2A, ZNF784, JADE3, ING2, BRD4, TFDP2, RAD21, SOX5, ZFP82, EP300, SPI1, ZNF276, ZNF772, VEZF1, THAP9, TET2, TIGD6, KDM6A, ZBTB7A, TET1, ZBTB7B, PHF8, KLF3, SOX10, ZBTB38, SP110, KAT6A, MAX, TAF3, PATZ1, ZNF865, SIN3A, ZNF350, RUNX2, ZNF219, ZNF232, KLF11, ZNF441, ZNF394, AR, TFAP4, DLX6, HIC2, ZFY, KDM2B, ZBTB20, ATAD3A, ZNF547, LCORL, ZNF839, NABP2, NR0B2, NFIA, ZNF431, ZNF224, RREB1, AHDC1, SMARCA4, ZNF44, ZMYM3, SP1, NANOG, ZFX, WAS, ZSCAN31, TFAP2A, ZBTB14, ZNF556

Column: 12967_2025_7275_MOESM9_ESM.xlsx-Table_S4-Unnamed_6
Genes (205): GATA6, PER1, SAP30, TFEB, PRRX2, TOX, PBXIP1, FOXF1, BMAL1, ARID5B, WT1, TDRD3, KLF13, CDX1, FOXC2, PGR, NR3C2, TCF7, TBX5, NKX3-1, RORA, SOX5, ZEB1, POU6F1, NR3C1, IKZF1, JUN, ZNF692, JDP2, RORB, RXRG, TFE3, STAT3, ZNF121, NR5A2, GLIS2, SATB2, EBF3, HIC1, MEOX2, POU2F2, TWIST2, MAFB, CREB5, ZNF454, PITX2, NFATC2, MEF2A, FOXN3, TCF21, SOX17, LYL1, ZNF366, FOXD3, HES1, GLI2, MSC, MLXIP, NFATC3, OSR2, NR2F1, IRF8, GRHL2, TAL1, BACH2, HEYL, PRDM14, GLI3, ILK, WWTR1, SPI1, SETX, SHOX2, ZNF532, CCND2, SMAD7, MAP1LC3B, SRF, ESRRA, NFATC1, ZNF843, MAPK14, TP63, VENTX, LHX6, YAP1, ZBTB16, PADI2, ETS1, EBF1, SOX8, GCM2, MYH11, STAT5B, MYBL1, TWIST1, HLF, IRF6, BNC2, RUNX1T1, ELK3, SKI, FLI1, NFIC, MEIS2, TFEC, KLF12, ZNF467, NFIX, EGR1, SOX18, TEAD1, EGR3, HDAC4, OVOL1, GATA5, HAND1, NFIB, SOX10, PBX3, CREM, HDAC5, TCF4, THRA, SETBP1, NR4A1, ERG, MYOCD, HEY2, PRDM5, MEIS3, BHLHE22, NR4A3, KLF11, RUNX2, LEF1, KAT2A, NFATC4, NFIL3, HAND2, MEOX1, SPIB, KLF5, HIF3A, GATA1, NCOR2, KLF17, RUNX3, KLF2, MEF2D, TEAD4, BCL6B, FOXQ1, KLF9, EGR2, FOXO3, SVIL, KLF10, ZNF281, TBX18, PRDM6, CREB3L1, PHF21A, NFE2L1, BATF3, ZNF407, PKNOX2, MITF, RARB, SNAI1, SCML2, BACH1, TCF7L1, HDAC9, ZNF25, ETV5, ABL1, EOMES, CREB3, JAZF1, RARA, ETV1, GLIS3, MSX1, TBX20, ZBED1, PPARGC1A, FOXP2, TRPS1, FOXJ2, ID1, MSANTD3, GREB1, VSX1, ARRB1, ZEB2, FGFR1, MAF, LMO3, GLIS1, NFE2, MEF2C, TBX4, ZFP36L1, GRHL3
